Paper: PMC6365490
Gene lists read by software from the paper's tables and supplementary files (Rummagene). Names were converted to human gene symbols, whatever the organism studied; row order is not kept.

Column: 41375_2018_342_MOESM1_ESM.docx-0-Gene
Caption: used an ARMS assay to rapidly screen additional retrospective cases for STAT5B N642H (Fig. **1**)  Supplementary information
Genes (16): NRAS DNMT3A TET2 CBL EZH2 SRSF2 JAK2 SF3B1 IDH2 ASXL1 CUX1 ZRSR2 RUNX1 KIT KRAS U2AF1
